Paper: PMC5225380
Gene lists read by software from the paper's tables and supplementary files (Rummagene). Names were converted to human gene symbols, whatever the organism studied; row order is not kept.

Column: 13065_2016_Article_230.nxml--Gas_phase_1
Caption: NMR and 1H NMR chemical shifts and experimental 1H NMR are compiled in Table **9**  Experimental (in CDCl3), predicted (δpred) 13C and 1H chemical shifts (ppm) and calculated GIAO/B3LYP/6-31 + G(d,p) isotropic magnetic shielding tensors (σcalc) for (3E)-3-(4-methylbenzylidene)-3,4-dihydro-2H-chromen-2-oneδpredC1C2C3C4C5C6C7C8C9C10C11C13C14C15C16C17
Genes (10): C12orf57, SUPT20H, C9, C3, C4A, C5, PLAC8, C2, C6, C7
